Paper: PMC6915848
Source: Rummagene, which extracts columns of genes from supplementary tables. Genes are given as human symbols even where the study used another organism, and not in the table's order.

Column: mmc2.xlsx-Table_S1_1-Table_S1_1_DEGs_of_iMAC_vs_hMDM
Caption: iMACs and hMDMs, whereas 1,613 genes were differentially expressed between THP-1 macrophages and hMDMs (**Table S1**)  Table S1. Differentialy Expressed Genes List
Genes (675): NNMT, HMSD, SYT3, ZNF311, PEG3, PTK7, SNCAIP, NUAK1, PLPPR4, CCDC8, ZNF737, PLOD2, RHOJ, LMTK3, FBXO17, APLP1, ZNF471, JCAD, TIMD4, CEACAM1, PRSS21, GYG2, CLIC2, MPPED1, TUSC3, OBSL1, RNF157, PTPRG, NPR1, DNAJA4, NLRP12, CDH10, PLCXD3, INAVA, ENOX1, POPDC1, TNFRSF25, TEAD2, TCL1A, CSRP1, ZNF253, ALX1, IGFBP3, PCDHGB7, FGL1, ADAMTS9, IL2RA, VAX2, KRT79, PDLIM3, ZFPM2, PPFIA2, MEIS2, PNMA8A, LRIG3, TFPI2, VENTX, CHPF, GSTM1, RGMB, SLC7A2, CEBPZOS, SLAMF9, NKX3-1, LONRF2, FLT4, TRDN, SUSD3, ZFY, LDOC1, GABRE, GPD1, DNASE2B, FRMPD2, ZFP3, PCDHGC5, CPA4, KEL, RNF180, SEMA3C, FSTL1, PCDHGC4, DSG2, CD79B, NPM2, GPC4, CACNB4, HLA-DRB1, HOXC6, C1S, TP53TG3D, FGF2, LZTS1, TNFRSF9, LRRC17, MEX3A, RGS20, MED12L, LCK, PCDHGB6, VCX3A, KRT8, GPC6, CD22, LRG1, STXBP6, HPGD, MOXD1, SOD3, HAMP, CPA6, ZNF257, ZNF677, COL4A5, SHROOM2, TRIB2, PCGF2, CUZD1, PUS7L, ENTHD1, FCAMR, MEGF6, KCNN1, WASF3, S1PR4, DAZL, ZNF717, PCSK1N, DRC4, DKK3, CTSF, NEO1, MMP9, SHE, KCNN4, AQP5, RGS4, ZNF736, SPRY4, IFITM1, CALHM1, LUM, NXN, AKR1C3, CHIT1, MFSD6, KLF8, BMP2, MIPOL1, BST1, ADGRG3, CXCL9, TUSC1, KL, EXTL1, CCNJL, LY9, ZNF502, DDX3Y, TSPYL5, ZNF185, MMP1, GHRL, CDA, OR7D2, C2orf66, ALDH3A1, FBP1, LIMCH1, PTPRF, KLF15, ADAMTS4, PCDHA12, SEMA3D, WSCD1, MMP16, PTPN14, C19orf81, FAM241B, CADM2, SLAMF7, PLEKHG5, CYP4X1, NHSL2, VSTM1, SLC30A3, PCDHA4, IL1RN, SNX7, TIMP4, MEIOSIN, TNFSF14, PGAP4, PDE9A, ZNF506, CREB3L1, PBX1, IL36R, AQP9, MAGI1, IRAK4, PPP1R3C, ELAVL4, CYP27A1, DNALI1, EIF1AY, FAM3B, OGDHL, RAB27B, MDFIC, PCDH18, DKK1, DNAJC6, NECAB2, IRAG1, ADARB2, TYW3, FCRL5, ASCL1, CLEC12A, SLC39A4, SLC22A16, TNNI3, CCL18, VCX3B, PAPLN, DCSTAMP, SLC6A11, CRYM, KRT19, LIN28B, FKBP10, PLD4, CTLA4, TRPM8, ARSI, HLA-DQB1, HTRA4, PDGFRL, COL11A1, PTN, OLFM4, TBX15, SERPINE2, ADAMTSL5, STUM, FCRL1, RPS4Y1, HOXB5, ADGRV1, ENHO, NRN1, IL33, UTS2, KDM5D, LOXL1, SOX9, SPIB, AGT, DGKI, COXFA4L3, CLUL1, TAL1, ZNF595, GLT1D1, HOXC10, SERTM2, CRTAM, ITIH5, FLNC, SLC28A3, SLC22A23, RBFOX2, CCDC102A, ACKR2, PCLO, PNPLA4, ANTXR1, TC2N, HMGA2, FMN2, SLC38A5, CD79A, KCNA10, EPHX2, KLRF1, HSD11B1, ROR2, GABRB3, CHI3L1, NRK, CACNA1H, RARRES1, PCDHB9, INKA1, TDRD9, EFNB3, ZNF608, INA, L3MBTL4, DDIT4L, UTY, LILRB4, QNG1, AADAT, CAP2, GSTT2, MREG, GULP1, PRICKLE2, CD74, IGFBP5, DAAM2, P2RY2, ADAM23, FAM24B, AJAP1, KLHL30, CA8, MPDZ, IGFBPL1, NR2F2, HLA-DRA, RPS6KA2, GABRA3, PDE1C, FSTL4, PCDHB16, CLEC4D, CNN1, NPAS3, TDRD10, SLC25A4, NR2F1, CDO1, TLCD5, CAT, CCL7, SULT4A1, SPESP1, G6PC1, SCG2, PCDHB3, CCN1, PARD3, ADGRA2, ITLN1, IL17B, SPATA9, ZNF334, C12orf75, ANO5, SPEG, ZNF229, CADPS2, SALL3, ATOH8, NEUROG3, STOX2, AKAP6, POSTN, ZNF568, MYH14, CCDC68, RASL10B, STAC2, SGSM1, CDC14B, COCH, DCLK3, ZFP28, TEAD4, L1TD1, HLA-DPA1, ANXA3, DOK5, BTNL8, TMEM200A, KCNJ1, ZNF528, ETV1, GJB2, NKAIN4, SLC9A2, VCX, BDKRB2, XKR3, GATA4, ARHGEF37, JHY, PHETA2, TCF15, PYCR1, C1orf115, GFRA2, MPP2, FPR3, MCOLN3, TGFB1I1, HLA-DQA1, FOLR1, HTR2A, FCAR, P3H3, TNS1, CXCR4, BPI, CPLX1, APBA2, GBP5, NAP1L3, BLK, NRG1, EFEMP1, BMP4, ADAMTS12, IGF2BP1, FABP4, ASCL4, ZNF835, RP1, ZNF626, NKX3-2, OCLN, SYDE1, FEZ1, ZNF880, PFN2, HSPB8, MS4A1, QPCT, CD248, AXL, TRMT9B, HLA-DOA, ALDH2, ADGRG1, KIAA0319, STEAP1B, LHFPL2, ROBO1, OSBPL6, C3orf70, AGR2, AKR1C2, C16orf89, PGBD5, SCIN, DZIP1, KDELR3, MPO, GOLGA7B, ABCA8, MMRN2, PIEZO2, GBP2, SPATA12, CCL22, SOX13, FBXL7, HLA-DPB1, PCDHB14, SNCG, CDH2, PALM, CCR7, YES1, SYNDIG1, LAMP5, FRMD3, CRABP2, ADAMDEC1, EPHA2, AKAP12, BASP1, CLEC4E, LIFR, HHIPL1, TBX18, IGFBP2, SLC7A11, TREML4, ADGRG5, GALNT18, NEXMIF, TMEM171, CDK15, LRFN3, ZC3HAV1L, MSX2, MCAM, CX3CR1, ZNF239, CNNM1, TEKT3, ONECUT2, TMEM26, ZNF350, MYOZ2, ARHGEF4, S100B, SOCS2, IQSEC3, RFX4, MARCO, STC2, PCDHAC2, NCKAP5, BDNF, MEIS3, MFAP2, SLC28A1, CALD1, P2RY12, PNPLA1, AQP6, ADAM8, PCDHA6, KIRREL1, TRIM54, FZD9, SCAMP5, SHC2, LRRC39, PAX5, PABPC5, ADORA1, DDX43, CES1, NTN4, CCL28, CSMD1, RGS8, ADGRL2, USP9Y, SCRT2, MCF2L, TOX2, ENPP2, S100A6, DHRS9, SULF1, TM4SF19, PITX2, PCDHB13, HLA-DRB5, PTK6, CD52, TMEM198, POMC, PCDHA11, IGFBP4, FGR, EML1, IKZF3, NPTX2, ANPEP, HLA-F, ZFR2, MMP19, ARHGAP29, CRYZ, GAL, PCDHB10, PARVA, NPY, PLA2G2C, ZNF829, NAALAD2, PCDHB2, C10orf90, FAM149A, SYNPO2L, BCAN, KCNA3, C14orf132, PTPN3, XCR1, MALL, MPV17L, KCNQ3, CIITA, DUSP4, HS3ST3A1, PCDH10, ME3, PCDHB4, ALDH1A1, MPP7, OCSTAMP, COL3A1, CHSY3, CACNA2D1, MMRN1, ADRA2B, CTXN1, THY1, LURAP1L, COL4A1, EHHADH, LILRA2, SLC38A4, RIMKLA, LEP, PLPP3, PGM5, KIAA1217, CDH11, LRRN4, ALOX15B, CNN3, LHX2, PCDHA10, ZNF572, ASTN1, ZNF726, CRISPLD1, JCHAIN, AFAP1, TRPV6, ZNF507, DAB1, KLRD1, ARHGEF16, SLCO4C1, LGALS12, LIN7A, PLEKHH2, ADGRL4, AMH, LDHC, ADRB1, FAM124A, SOBP, PCDHAC1, PTPRB, SALL4, RTN4R, PTP4A3, NYNRIN, BACE2, CHODL, C1orf116, NOVA2, CALHM5, SLC30A2, DDO, TSPAN6, KLHL4, JAKMIP2, GPX8, NLGN4X, GPAT2, IL2RG, TRPC5OS, GSTT2B, CLEC17A, MMP7, P3H2, KIF26A, ASPNAT, FBXO27, EDIL3, AOC3, FCRL3, SMARCA1, MGST1, COL5A2, MMP8, SLC2A10, KRT18, GSDMA, MOCS1, VPS37D, GBP4

Column: mmc2.xlsx-Table_S1_2-Table_S1_2_DEGs_of_Thp1_cell_vs_hMDM
Caption: iMACs and hMDMs, whereas 1,613 genes were differentially expressed between THP-1 macrophages and hMDMs (**Table S1**)  Table S1. Differentialy Expressed Genes List
Genes (1371): SNTG1, GNG11, RCAN2, CHIT1, PHACTR3, EDA, TF, SLIT3, ITLN1, STC2, MAS1, ZNF19, DTX3, TSPAN4, MYOZ2, RFX8, ZC2HC1A, TSC22D1, TNFSF8, ANKRD18B, ATP9A, EFEMP2, JPH1, KLHL9, CX3CR1, DPEP2, AREG, SLC9A9, CFAP61, SV2B, NKX2-4, RAD51AP1, CMYA5, MAGEB17, SNCB, GLIS2, CSF3, PRRX1, REM2, CCL18, IL36RN, TTYH2, SSPN, GNGT2, STEAP2, SLC35F1, LEP, STRA6, MERTK, CDC25B, ADAMTS1, PTPRF, BEND4, FCN1, VSNL1, PDGFA, DBN1, DNAH14, FBXO39, OSTN, NFIA, FA2H, GIPC3, GABRR2, DNASE1L3, PIK3IP1, ARK2C, TRAF5, DZIP1, PCBP4, PCDHB14, SPINT2, IGFBP3, PLPP4, POPDC3, MROH9, TNFRSF25, CNTNAP3B, TMTC1, ZNF418, VCAM1, KIAA0319, ELAVL2, KCNH2, CXCL13, IGFBP5, ADAMTS15, H2BC18, TTC29, DEPTOR, WDR17, RAP1GAP, FUNDC1, RGS13, OTOF, IFI27, SHISA7, SPESP1, ADCY7, POPDC1, PTPN14, FCGR3B, CD74, ASB9, ADAMTS13, SLITRK2, IKZF3, GPR141, RASL12, PCDHB6, THSD7A, EXOC3L4, UNC13A, MYRF, ECRG4, TGM3, SPAG6, LXN, HLA-DPA1, SPATA17, BTC, GRIA3, SMTNL1, SACK1B, TMEM71, PENK, COBLL1, S1PR1, FIBCD1, IGFN1, CCDC27, ARX, SHC2, MYO6, PRR32, GALNT14, CD86, PRTG, C1QL2, SEMA6D, CAMSAP3, PCLO, ANGPTL2, LMO4, INHA, CLIC6, PPFIA4, PLAAT3, CR1, MFSD2A, CAP2, PCDH17, GIMAP7, NYAP1, MPV17L, PYGO1, MEGF10, PRTN3, MPEG1, RBP7, FAS, SLC9A5, AKR7L, ALX1, NRG1, MEX3A, ASS1, ISG20, NECTIN4, DNASE2B, EHD3, KRT78, PIGR, ADORA3, KCNG1, RARRES1, GUCY2C, COL4A2, CMBL, HOXA11, EDNRA, CRHBP, CYP7B1, ACKR3, PTPRG, MRAP2, IRS1, AR, MMP3, TRMT9B, P2RY13, ZNF563, NMB, IL10, IL36G, EDIL3, TRIM46, ERFE, MCEMP1, SLCO2B1, SLC40A1, C2CD4C, RASSF2, STOX2, FOXE1, CADPS2, DUSP6, CD84, FSCN3, ERBB4, PTCH1, LILRB5, CNN3, LOX, HMGA1, ADRA2C, KLHL41, C1QC, SATB2, SIX4, GYG2, FAP, GJA3, POF1B, INAVA, MYEF2, MNMIP1, NANOS1, MRC1, ABCB5, LINGO1, SLC10A5, WT1, ALX4, AKAP6, RND3, DYRK4, PRSS12, NT5E, SNCA, CDKN2A, OVCH1, GLIS3, APLP1, TRHDE, GPR183, ADAMTS8, LRRC4B, KCNV2, LAMA5, CLEC12A, SLC7A2, ABI3BP, ID3, MID1, FEZ1, EGR1, TENM3, TJP3, INHBA, MYLK, PKIG, FBXO2, CCR7, TLCD5, TLR4, MAOA, PRSS21, NEBL, KLF1, TNFSF9, AKAP3, FANCE, COL6A2, CACNA1E, ASB12, PPP1R27, KCNK1, KIF1A, VIPR2, CHMP4C, GDNF, KCNK5, HPGD, HLA-DRB1, ZNF556, NXPH4, TMEM163, CALCRL, TMEM59L, KREMEN1, TCN2, ADAMTS4, ZNF229, PLBD1, C9orf50, BLK, ADGRB2, EFNA5, COXFA4L3, STK32B, TBX18, COL9A2, NR2F1, TSPAN6, SYT1, RBMS3, NKAPL, FPR3, TNNT1, ZNF502, PTPRS, KCNN2, DPYS, CCL22, COL6A1, FAM241B, TNF, CHST6, SHOX2, NLGN2, SHISAL1, NCEH1, TMCO2, PTGES, MAP3K7CL, WWC1, GAD1, BMP8B, PCGF2, DLG3, CYTL1, TWIST2, OLAH, ERG, CACNA2D1, PTGER1, DYSF, PLXNC1, AFAP1, HES7, PRR16, IL31RA, IGSF1, SMKR1, TDRD10, ARPIN, ANKRD7, KLK10, TMEM26, RASSF9, NPFFR2, BMERB1, ANKH, GPAT2, LSP1, MMP8, EBF3, SYNJ2, NGEF, PDGFRA, EPB41L4B, CCN1, CIITA, MAFA, KIF13A, PKIA, ADGRG6, H2BC26, C3orf80, PTGS2, DACH1, ITGA9, VPS37D, FOXH1, CLSTN2, SIX3, EFNB2, MYBPH, SOX5, LIMCH1, NPTX2, FAXDC2, TSPAN2, SNAP91, SLC35F2, SOBP, CNR1, CCN4, TBX21, TLR8, TMEM171, ZYG11A, GABRG2, CAMK2A, CCNO, TUBA1B, SEZ6L2, NRSN2, CEACAM3, CCL3, CLCNKB, ARNT2, CNKSR2, ZNF90, NRSN1, HHLA2, CSF2, CTXN1, CARD14, NXPH3, HOPX, CD79A, HAP1, HPDL, GATA2, LPAR4, RORB, HLA-DQB1, DPF3, MS4A6A, BTNL9, SLC1A2, C1QA, GRIN2D, CLCNKA, SEZ6L, ZNF112, MOXD1, HEATR9, GOLGA7B, CCDC152, G0S2, LRRC4C, SPATA9, TMIGD3, CITED4, SERPINA9, SALL4, ZNF521, PID1, IFIT1, ARHGAP5, TWIST1, AANAT, SYT3, COL11A2, THRB, L3MBTL4, SLC18B1, RAB42, PCDHB2, SBSN, EPHA7, MS4A4E, FAT1, PKP2, ELOVL4, SASH3, NCAM2, HGD, DMBX1, FXYD6, ATP2B3, OTX1, HDX, FCRL3, DKK2, DSG2, FBXO27, IL1B, SPTLC3, PKDCC, FLNA, PTGER3, SECTM1, CLEC1A, PLPP3, PTPRB, KLHL13, HSPG2, PCDHB13, PLA2G7, JAML, HOXA13, HLA-DMB, WFS1, S1PR5, SSTR2, CD180, LHFPL2, TMEM54, PAK5, IGF1, NEO1, CD300E, NOTCH3, TEAD1, CARNS1, SLC39A12, COL4A5, CRYBB1, CALML6, CCL5, NHSL2, ARL4C, APBA2, SFTPD, POU4F2, RAET1L, CYBB, DOK6, TG, CNR2, NXN, AQP3, IFIT1B, SLPI, COL9A1, HECW2, MYLK2, ZFP69, PHLDA1, PINLYP, GALNT9, EFCAB6, XAGE1A, CLCA2, TSTD1, FSD1, PVALB, PALM, VEGFC, AXL, PLSCR2, TEX15, GSX2, GDF15, HHIPL1, ZNF677, SLC9C2, ARC, ETV4, ABCA4, ADGRL2, CSF1, SAMSN1, STAB1, PIP5KL1, HLA-DPB1, CDH13, HSFY2, GLYATL1, ARAP2, FGF20, C7orf57, SSUH2, KLK1, C1orf116, DLC1, GPC3, LIF, SLC1A7, SIX2, SP9, PCDH11Y, SLC22A25, CALHM1, NAALADL1, CXCL11, FGF18, SLC38A1, EOMES, XK, SPARC, ITGA7, SNCAIP, DCN, RAP2A, S100Z, HBEGF, USP18, FCGR2C, CD28, GCM1, NAP1L3, SEMA6B, GASK1B, BHLHE22, RCOR2, OBSL1, IL36B, NKX3-2, DIRAS2, IL6, TBX4, BRSK2, HTR2B, SH3BP4, MS4A1, UCHL1, HFE, TMEM86A, PON2, DENND2A, TNFSF12, KLHL38, SLC25A41, MYO1D, NR2F2, KCNE2, PRG3, TIAM1, LRRK2, TDO2, HLA-DRA, RBM24, PKD2L1, GPR88, CPNE7, RTL3, GPR63, ALOX15B, BIK, TBXAS1, AQP1, EPHX2, BRSK1, PGM1, DUSP29, TPBGL, NLRP12, RXFP1, GPA33, GNA14, PLCB4, CARMIL3, CD70, RNASE6, SLC4A4, AGT, PTPRR, SOX2, COL6A3, GSG1L, PGR, SULT1C2, GSDMA, SMCO2, DCAF12L2, GATA6, HSD17B14, MB, NFE2, RNASE1, MPO, RAB34, EBF1, PTPRM, CFAP58, DYNC1I1, TEKT1, S100A16, LHFPL6, PTPRK, ALKAL1, MTCL3, POU4F1, ZSCAN18, LAMB2, CYP19A1, FAM184A, PEX5L, PCDHB10, DMRT3, SAMD3, CA7, KCNG4, SORL1, TDRD9, DNAJC22, BEGAIN, GLDN, TBXA2R, SIRPD, FCER1A, BOC, NAT2, KCNQ4, OTOGL, SLC25A23, PILRA, C11orf96, C2orf92, JAK3, PDZRN3, OLIG2, GPC5, C1orf162, LAMP5, SLC39A14, ZNF626, PITX1, IL11, CALN1, SHROOM3, LYZ, FOXL2, CACNA1A, HMGA2, MTMR11, C2orf81, GATA5, ZNF135, TMEM37, PRKACB, GPR158, IRX5, GNPTAB, CAV2, NPY1R, CDH2, PRAME, ZIC2, ADA2, SCIMP, SLC22A31, CYP27A1, SNAP25, TRPV4, SULT1B1, LHB, GGT5, PLCH2, ZNF684, NKAIN1, GPD1, TRPV3, RIMS2, HNF4G, MBNL2, ASRGL1, KLHL29, CIROZ, SCN9A, CAMKV, HLA-DMA, STXBP5L, KDELR3, CLEC7A, BARX1, SLC26A7, OCSTAMP, PPFIA2, TPM2, DOCK1, PDE1C, RSPO1, HGF, ARMC12, NTSR1, MS4A6E, ADORA1, FOLR2, C11orf87, NWD1, LRRC4, CCR5, PRR18, CYP2J2, LRFN5, ULBP2, SLC37A2, SHISA3, AGAP1, EEPD1, COL1A1, AIM2, MUC5AC, ACOX2, ATP10B, PTP4A3, PAH, EGFR, A4GALT, TRAM1L1, ZNF385D, ISM1, CRYBG2, DMPK, SLC16A6, SLC16A2, DAZL, TMEM176A, PARVA, TFPI2, ABLIM1, INHBB, DLL4, SPATA12, SHC4, MSTN, LAMP3, ZAR1, LZTS1, CLCA4, GBX2, ARTN, GIPR, SERPINI2, TKTL1, PPFIA3, FGF2, RAB17, CPVL, SLC2A10, FBLN5, TRPM8, PTPN3, ZIC5, CSPG4, STC1, SIX1, S1PR3, JAKMIP2, MMP1, PARM1, GRIA4, MMP12, CCDC30, FOXP2, THSD4, TPBG, GAL3ST4, TMEM47, GTSF1, FNDC5, PI15, SERPINE2, PLEKHA4, LRRC3B, MAP2K6, LHX2, WFDC1, PGA3, XKR3, SLITRK5, DMRTA2, HSPB7, FCRLA, SLC2A8, PCDHGC5, PCDH11X, IFITM1, GLRB, RGS18, SPRY4, MAPK10, BLNK, TRIM31, RBFOX2, LNX1, EHD2, PI3, CXCL8, ALDH3A1, CCSER1, LIPA, MYO7A, GZMB, HLA-DRB5, TNFRSF8, LHPP, CD302, EML1, SDK1, LAMA3, INHBE, TGFB1I1, TLR5, CCN2, NPR1, TMEM132A, FOXD4L1, ZNF501, NAIP, SLC1A1, ROS1, MNX1, TMEM269, ADCY8, CAV1, PPP1R3A, APBA1, CHRM3, LRCH2, CPNE6, UGT8, IRX3, MYCBPAP, HLA-DOA, FOXD4L3, TMEM145, MEIOB, XKR9, SV2A, ZFP37, RSPO3, NOS2, RASAL1, IGDCC4, XAGE1B, TMEM114, FAM216B, COLEC12, EYA2, PGA5, NLGN4Y, PCDHB16, MPP7, CD4, SIGLEC7, ACRBP, CHST1, PCDHB9, PDE6G, CRLF1, HTRA1, ROBO4, SERPINB7, C22orf42, ATP6V1B1, ARHGEF16, PPIAL4D, ALDH8A1, MTAP, NCR3LG1, AICDA, SULT4A1, BNC2, SEMA3D, DAPK2, CHI3L1, MAGEB2, TPTE2, NBPF6, ZC3H11D, STATH, FOXD4L6, GNG2, SPAG16, CACNA2D3, ARHGEF25, CXCL6, WNT7B, TGFA, OCLN, MYEOV, CXCL10, ACP5, SELPLG, KLHL4, BEND7, IFNLR1, PLEKHA1, MS4A4A, C1QL1, CNTN5, PCDHB3, ANKRD1, LILRA2, ASCL1, TAFA4, CBY2, DLX4, SLC10A4, MAP1B, RGS16, PDCD1, ZNF462, TRIM6, CCL1, PDGFRL, IGSF6, ANXA13, ITGA1, LAMB1, GREM1, RP1L1, SIRPB2, NBPF4, CASK, CPT1C, H2AB1, TMEM215, CDO1, MYH14, CLMN, NKX6-1, SPATA31F3, HS3ST3A1, TLL2, RBP1, FRMD6, NEXN, CDHR3, MSX1, AARD, ZNF681, SLC12A8, NOX5, OSR2, REPS2, C1QB, CORO2B, PRLR, EBI3, YES1, ISG15, SLC24A4, HAMP, ADAMTS3, SLC7A8, GOLGA6L7, PIEZO2, AKR1C3, S100A9, PLPP2, OSMR, MCOLN2, MYRFL, SCG2, IFI44L, ALDH1A1, EPB41L3, CHRD, UNC5A, CCDC194, PDK4, DUSP4, HDGFL3, PYCR1, PAPPA2, DIP2C, FOXD1, TLX3, ZG16B, CLIC5, REELD1, ADAMTSL5, ZNF835, XIRP1, HSD11B1, LILRA4, TMEM198, PHF24, AJUBA, RRAS2, BICDL1, LMTK1, TP63, CCR10, MKRN3, STEAP1, KHDC1, VAX2, PERP, H2AC19, EMID1, NANOGP8, TGFBI, HPGDS, NALF2, GPR34, GLI1, MYO5A, TEX9, SELL, OVGP1, CRB1, OASL, CLEC10A, ACE, ZNF536, GRIK2, NRN1, ZFPM2, RHOBTB3, CABLES1, TEAD2, SIGLEC8, CD200R1, GRXCR2, CRISPLD1, CRABP1, LURAP1L, SLC46A2, TBX2, ST8SIA5, DYRK1B, FAM50B, GFI1, ALK, HS3ST1, FARP1, FOXF2, RGS1, COL4A1, SUCNR1, WNT6, GPR3, LRRC66, ZFR2, SPEG, ZNF33B, ZBED3, NDN, MPZL2, ATP2B2, SERPINB4, PCDH18, HK3, POU2F2, LRIT3, PRR5L, NKX3-1, VNN2, IL18BP, GPX3, NGF, S100B, ELANE, FCGR3A, CD300LB, HES2, FGD6, SNAI2, CMKLR1, FFAR4, C1R, TP53TG3D, SLC44A5, LARP6, ANKRD45, NECTIN3, PSAP, ISLR, ITPRIPL1, C19orf81, HRC, SLC13A3, MDGA1, COL8A1, CPA6, XCR1, HLA-DQA1, UPB1, ZNF239, LTF, EPB41L1, ZNF280A, FYB1, ACSS3, VSTM1, AOAH, MLXIPL, TM6SF1, RSAD2, PTGDS, GPNMB, FPR1, FIGN, MEIS3, IL23A, ZNF507, ANKRD18A, CDKN2B, IFNB1, GDPD4, SIGLEC9, PDE6B, HS3ST2, ZNF185, SHROOM2, IL1A, CD300A, ST18, SLC12A7, NKD2, FGD5, C2orf66, SLITRK4, ARMH1, KCNQ3, CSMD1, SHROOM4, RIMS1, RAB44, SGIP1, PPIL6, PRSS22, SAMD5, CREB3L1, LIPN, ADRB1, GBP5, ABI3, FOXL2NB, PLEKHH2, TFCP2L1, GCSAM, CIART, ROBO1, PTPRH, GNLY, CCL21, PPM1J, LRFN3, LILRA5, CLEC4A, JCAD, DBNDD1, IL33, BICC1, DOC2B, SIM1, NWD2, XKRX, CEACAM19, RGL1, CA12, SYT12, PCDHB4, HOXA9, ETV7, MUC1, PGAP4, MMP10, ADGRA2, TMEM200A, CAPN6, RASGRP4, SH3RF3, PIWIL2, ZSWIM5, GSTM1, EVC2, LMX1B, NAV3, TNFSF13, BCL6, GFPT2, FMN1, OLIG1, STAR, PCDH7, PARD3, NHS, TEAD3, HS3ST3B1, RGS12, DCAF12L1, ZNF844, ISL2, FCAMR, CHST3, DNAJC5G, PRG2, ZIK1, PDGFB, ODAPH, UNC13C, GGTA1, ABCC6, ADGRL3, SLC16A9, ETV3L, ZNF486, FOXD4, OLFML2B, YAP1, SHH, SRGAP3, CYS1, LILRB2, VLDLR, EVA1A, ETV1, DMRT2, P3H2, CPE, SFRP1, PIWIL4, MFSD2B, CCL3L1, IDO1, B4GALNT1, ZNF595, ALB, CGREF1, PTGFR, NR3C2, TLR7, DCDC1, TNNI3, CCL19, TDRD6, H2AC18, LGMN, PRSS16, TENM4, IL12RB2, TFAP2A, MAGEA4, KDM6A, DUSP9, SLC47A1, HTRA4, VSIG4, MIOX, PCDHB5, HPSE, PGA4, PEG3, SPMIP8, SLC43A2, SPRED3, FPR2, ATP8B2, FGL2, AMDHD1, CD163, NUPR1, TNFRSF11A, FMO3, CCL20, MEIS2, PTPN22, DPP4, ZNF331, ANKRD30B, HOXB2, HSPB3, SIGLEC12, PHETA2, BMPER, LAMA1, EMD, CCM2L, CD2, KRT7, ONECUT2, SHANK1, FUCA1, OTUD7B, ZNF365, HOXA10, H2BC21, MRO, TESC, KCNJ5, TSPAN18, TRO, SLC22A10, SELENOP, PMP22, SLC36A2, LCNL1, NES, SERPINB9, IGFBP2

Column: mmc2.xlsx-Tabls_S1_3-Table_S1_3_DEGs_related_to_innate_immune_responses_and_inflammation_in_Mtb-infected_iMAC_and_hMDM_as_reported_by_GO_analysis
Caption: iMACs and hMDMs, whereas 1,613 genes were differentially expressed between THP-1 macrophages and hMDMs (**Table S1**)  Table S1. Differentialy Expressed Genes List
Genes (11): CXCL1, CCL4, CCL3, NLRP3, IL1B, RELB, IFIT2, CCL20, NUPR1, SERPINF2, CXCL2

Column: mmc2.xlsx-Tabls_S1_3-Unnamed_4
Caption: iMACs and hMDMs, whereas 1,613 genes were differentially expressed between THP-1 macrophages and hMDMs (**Table S1**)  Table S1. Differentialy Expressed Genes List
Genes (22): GBP1, RELB, CXCL1, CCL3, OPTN, IL2RA, F3, CXCL2, CXCR4, CCL5, PTGER4, CDC42EP2, CXCL3, EGR1, IL1B, KDM6B, REL, CCL4, NLRP3, CSF1, CCL20, NFKB2
